Source: Rummagene, which extracts columns of genes from supplementary tables. Genes are given as human symbols even where the study used another organism, and not in the table's order.

Genes (11): AKT1, APC, CDKN2A, KDM6A, KRAS, MUC16, PTPRT, SETBP1, SMAD4, ZBTB16, ZRSR2
Column: pnas.2427133122.sapp.pdf-3-Unnamed_3

Genes (14): KEAP1, MAX, NUP98, PIK3CA, PRF1, PTEN, RBM10, RNF213, SLC34A2, TCF3, TGFBR2, TNC, WNK2, ZFHX3
Column: pnas.2427133122.sapp.pdf-5-CTNND1

Genes (5): KEAP1, MED12, MSH2, SMAD4, TGFBR2
Column: pnas.2427133122.sapp.pdf-12-Supplemental_table_3_the_result_of_PolyPhen-2

Paper: PMC12595452
